Paper: PMC2938026
Source: Rummagene, which extracts columns of genes from supplementary tables. Genes are given as human symbols even where the study used another organism, and not in the table's order.

Column: v1.xml-Table_I-Target
Genes (7): ICAM1 SELP IL6 IL10 TNF GAPDH SELE
